Source: Rummagene, which extracts columns of genes from supplementary tables. Genes are given as human symbols even where the study used another organism, and not in the table's order.

Genes (5): RAC1, TSC2, VDAC3, DDX3X, PLEC
Column: 18_2024_5181_MOESM1_ESM.xlsx-Sheet1-Unnamed_15

Genes (27): ACIN1, RANGAP1, NSD3, BCL11A, THOC1, TRIM24, BCAS3, PNN, SMARCE1, H2BC26, H2BC5, RSF1, ZNF644, H4C1, TRIM28, SAFB2, PHIP, RPL3, TOP2A, PHEX, LMNA, PML, GTF3C1, NHP2, HNRNPM, PBRM1, BCLAF1
Column: 18_2024_5181_MOESM2_ESM.xlsx-Sheet1-Gene_names

Genes (306): MYO1B, CUX1, DPF1, SAFB, ZNHIT6, RPS3A, ZBTB21, HDAC1, DEPDC7, PRP4K, NHP2, NSMCE3, ZBTB46, ZNF318, NCOR1, SPRTN, INTS4, MYH10, UBA2, MDC1, USF1, LCORL, SCML2, TRIM28, SND1, ZNF608, ESRRA, ZNF518A, MED12, EBF3, NUMA1, BCORL1, HIPK3, MGA, ARID4B, WDR5, CAVIN1, MKI67, UBTF, ZEB1, ZIC5, ZNF263, EXOSC9, UIMC1, BRMS1L, BCLAF1, POLR3D, ZNF337, SATB2, ZNF521, SAE1, KIF14, HNRNPC, JUN, NFRKB, CCAR1, RPS14, MLST8, ATRX, SP3, ZNF451, CCDC54, DSN1, ZBTB34, DDX19A, KDM5B, MAFG, PBRM1, CBX1, TRPS1, H2BC5, ZNF644, BMS1, GLYR1, SAMD11, RLF, ZNF827, HNRNPA3, WDR75, FGD6, ZNF646, SFPQ, ZNF800, TADA3, CCNT1, SETDB1, MORC3, CAV1, TAF2, EP300, RAPGEF5, PCNA, KMT5B, MBD1, RPS11, PAF1, ZBTB38, DGKH, KDM1A, PRDM15, ZBTB25, PFDN2, DHFR, HNRNPM, RAD18, H2BC26, BCL11B, SP100, ADSL, BHLHE40, NFIL3, XRCC6, RPL26, PSMD3, ZC3H13, CBX4, NAB1, H2AZ1, RASD2, NACC2, HNRNPU, FANCI, SF3B1, PIAS4, TOP1, NSMCE2, ZBTB2, TDG, ZNF24, NACC1, ZNF445, MCM6, PHF8, KDM5A, H2BC18, RANBP2, DPF2, HOMEZ, SLX4, PML, MACROH2A2, DNMT1, RBBP4, SUMO1, ZIC2, L3MBTL3, GTF2I, WDR64, ZNF106, GAPDH, BRD8, UBE2I, HNRNPR, CCNL1, ZMYM4, SYMPK, TOPORS, H2BC13, ATF6, ETV3, ZNF516, ADAR, SMAD4, LMNA, TP73, ZFP62, BCAS3, TRRAP, KRT18, TP53, ZC3H11A, HSF2, GTF2IRD1, GINS2, SART1, BAZ1B, HNRNPUL1, NOP58, THOC1, BEND3, ARHGDIA, SNIP1, HNRNPAB, POLR3E, MED7, JUNB, HMCES, FLNA, CCDC175, ZFP1, TOP2B, TCF20, GTF3C1, SPEN, MBIP, ZBTB33, MLLT3, ZNF12, RPS2, ZNF724, VPS50, YY1, HMBOX1, SF3A1, RACK1, BPTF, H4C1, SAFB2, MACROH2A1, CHD9, TRIM33, CHD4, RREB1, PIAS3, SUPT3H, NOP56, CBX3, WIZ, BRPF3, PHF21A, TET3, MCM2, SMARCC2, BRD4, PSMD8, YLPM1, RBM6, RSF1, ZFHX4, GATAD2A, FOSL2, ZNF280C, RSL1D1, LSM4, FAM111B, BARD1, RUVBL1, BICRA, ZNF319, MSL2, TRIM24, SUMO2, H2AX, RPS3, MCM7, SERBP1, SMARCE1, LMNB2, BCL11A, PARP1, HNRNPA1, KLF3, SAP130, CDC23, CBX5, CHAF1A, WDR70, ZMYM1, ETV6, RPL3, LCT, ERF, XPC, GABPB2, TFAP2C, BRD1, E2F7, BCL7A, NFAT5, RANGAP1, PIAS1, MATR3, WDR43, ZNF296, TCOF1, TP53BP1, FSBP, RPS24, ZMYM2, NPM1, MCM3, ADNP, AHNAK, ARID3A, YEATS2, ZEB2, NCOA2, MECOM, ZNF444, FOXM1, CDK1, SMCHD1, HSPB1, PIAS2, ZNF189, ACIN1, KDM2B, TOP2A, POLR3F, PNN, SUMO3, SMARCA1, C5orf24, PHIP, GTPBP4, ZNF462
Column: 18_2024_5181_MOESM3_ESM.xlsx-Sheet1-Gene_names

Genes (11): HNRNPM, SMCHD1, RAPGEF5, RANBP2, PAF1, DGKH, RAD18, SETDB1, PBRM1, SMAD4, PIAS4
Column: 18_2024_5181_MOESM3_ESM.xlsx-Sheet1-Label

Paper: PMC11001699
